Paper: PMC10529579
Gene lists read by software from the paper's tables and supplementary files (Rummagene). Names were converted to human gene symbols, whatever the organism studied; row order is not kept.

Column: pone.0291935.s006.xlsx-Feuil1-Affected_gene
Caption: were removed from these analyses. Variants found in the final analysis are available in **S1 Table**  List of variants included in the final analysis.(XLSX)  Click here for additional data file
Genes (295): ANKRD53, PPP1R17, SLC12A6, SOX30, ZSWIM2, CHMP4A, RIPK4, LCP1, PYGM, ZNF717, TLR4, ACADVL, PDP2, PCOLCE2, ZNF222, NCKAP1L, SLC2A5, A2M, EGF, CUEDC2, CD74, CKMT2, IFIH1, KLHL35, P2RY12, SULT1C4, BAK1, RTP2, CALHM2, GAL3ST4, ARHGAP15, GPR158, DDX4, DAPP1, MS4A7, TLR6, SYCE1, IFT46, POU2AF1, C15orf40, CLGN, MS4A13, IFIT2, GPX8, KCNE1, TNFRSF14, NET1, H3-4, HORMAD2, IRAG2, C10orf90, TRIM38, IFI16, H2BC5, MX2, WFDC1, FUCA2, TLR10, EPCAM, CST7, LGALS3BP, CD68, IQCF1, GIMAP2, GJC2, NOX5, TMEM69, RHBDL2, H2AC1, PHETA2, INPP4B, TMEM144, KRTAP10-5, RIN1, HAAO, NME5, RNF135, TNS1, BIRC3, DPH7, ZNF729, RNASEL, FIBIN, VILL, PSMD12, TDRD5, KMO, SPARC, PTPN6, TRIM69, PTPRC, RSAD2, H1-6, FAM124B, DTNA, CAMK1G, MS4A4A, NLRP3, CASP1, TAB1, CCDC8, ISG20, BRDT, HLA-DOA, RCAN1, CASP4, CD48, SP140, CLEC2B, SART3, CIMAP1C, IFIT1, DRC1, MINDY1, TXLNB, LIX1, RGS1, MDN1, TRPV2, HCST, NHLRC1, BST2, INSYN2B, CASP10, ZNF709, GLIPR1, EPHA3, XAF1, TDRD6, DRG2, CYTIP, PYROXD2, DNAH6, TTC23, ZNF534, C6orf118, CEACAM1, NTM, CAVIN2, OASL, SRGN, CFH, P2RX1, ZNF99, PLAAT4, IL32, SAMD9L, MR1, TM4SF1, CCDC141, ZNF350, SYTL3, GPX3, STING1, MAEL, IL16, HDAC9, ANKRD30BL, TAMM41, CARD16, LCP2, STK31, APOBEC3F, SPATA22, FAXDC2, NLRP4, WDR7, PDE4B, EMP1, ZNF587, IFI35, IL20RB, CCR1, DEF6, ZSWIM1, IGSF5, SELENOP, IDO1, DET1, GPR68, ACOX2, ITGAL, HUS1B, SEMA6B, STK33, ADAD2, KRT86, LGALS9, ASB2, DOCK9, FBXL22, USP6, TNFSF8, NUDT13, AKNA, FXYD2, BTN3A2, MMACHC, IFITM3, DCAF4L2, DKK3, IFI44, SEC16B, TRPM2, RBM45, TRIM5, SLC9A9, HDGFL1, PRICKLE2, ZNF593, SACK1F, CCRL2, DEFB1, IKBKE, ADAMTS4, CD52, GBP4, BTN2A2, ALPK1, WDR36, CCL2, LTBR, LRRC61, RPTOR, OAS3, CLNS1A, APOBEC3C, APOBR, COPS4, APOL3, NOMO1, HTR2A, PTCHD3, SPINT1, TUBA3D, PLEKHB1, LY9, TRAPPC9, RGS7, SAMSN1, OSGIN1, PLD3, GSTM2, PSORS1C1, ARHGDIB, EPCIP, BARHL2, DMRTB1, IPCEF1, PARP10, FBP2, TMEM250, THBS2, KLHL6, TTC27, TRANK1, MTHFR, MCL1, GMFG, KCNE3, RUFY3, PLIN4, SH3TC1, INSL6, ITGA11, GAP43, LIMA1, HSD17B8, GTF2H2C, RGPD2, ARL11, TAGAP, PROCR, TEX101, CTNND1, DNAI2, H1-1, SHCBP1L, PDGFRB, SLC25A31, SLFN12, BTN2A1, RGS4, DGLUCY, AK2, CD28, MAP4K1, APOL6, AGT, FMOD, MYO7A, TRPC4, HPCAL4, UPB1, ATP5F1B
